Paper: PMC13741420
Gene lists read by software from the paper's tables and supplementary files (Rummagene). Names were converted to human gene symbols, whatever the organism studied; row order is not kept.

Column: 13062_2026_1004_MOESM5_ESM.xlsx-Sheet1-Lactylation_related_genes_from_previous_research
Genes (319): BRD4, RPL24, ILF2, KHDRBS1, SPR, RPL29, NOP2, NUP50, RPS27A, RPL14, NUP133, HDAC3, TKT, H1-5, ZMYM3, SH3GL1, ECHDC1, BOLA2, HNRNPC, ARGLU1, EIF3J, ZC3H4, RB1, CHD4, WAS, EMG1, SAFB, NUDT21, TOP2B, RBM25, COPS4, ALYREF, SRRM1, CALM1, H1-2, ARPP19, IARS2, H2BC9, PPP1R2B, PFKP, JMJD1C, KRT1, CWC15, MKI67, SRRM2, HMGB1, FAM50A, EEF1A1, POLDIP3, H2AZ2, XRCC4, ACIN1, HNRNPM, PABPN1, EEF2, ALDH1A1, HMGA1, S100A6, PARP1, HSPE1, H2BC3, CCT5, SMARCA5, CACYBP, GFAP, YLPM1, FUBP1, RRP1B, LAP3, WBP11, MTA1, PPP1CC, RANBP2, DDX18, SF3B1, EDF1, DECR1, MAPRE1, PSMA7, RPL13, CSRP2, VARS1, EIF4G1, NONO, RACGAP1, DDX41, PFKM, MPHOSPH6, H3C15, BZW2, BZW1, FKBP3, SRP14, JPT1, IRF2BP2, DHX16, THUMPD1, PCBP1, PPIA, JPT2, THOC2, H1-3, C19orf53, ADAR, H3C1, S100A11, G6PD, PPP1CB, LDHB, PRAM1, ACAT2, DFFA, HMGN3, MTA2, RPL5, TRIR, PRKDC, EIF4H, STMN1, CCNA2, CBX5, PDAP1, DDX21, RCC2, RIMS1, PRCC, KIF2C, NUCKS1, RFC4, IFI16, HMGN4, ZNF706, EP300, BTF3, HDGF, CEBPZ, MBP, CNN3, MNDA, PRPF6, GTF2I, HNRNPF, H2BC14, H2BC17, PDLIM1, TMPO, DDX5, LSP1, PABPC1, TMSB4X, FLYWCH2, RPS11, ALB, ALDOA, ALDOB, PPIL4, LCP1, SUMO2, ILF3, TERF2, MAGOHB, CHERP, CDC5L, NUCLEOLIN, SATB1, H2BC15, HNRNPL, HCFC1, H2BC26, NPM1, RECQL, CSRP1, TRIM28, HNRNPU, SIRT2, U2SURP, RSL1D1, GAPDH, RPL22, PSMC1, PAK2, EEF1G, XPO5, NOLC1, ADNP, PHF6, PCNP, HEXIM1, PSME3IP1, GIGYF2, DDX39B, ENO1, HDGFL2, RBM17, ZRANB2, EHMT2, ARID3A, SOD1, HNRNPA1, TMA7, H2BC18, RBMX, SF3A1, NEFL, IKZF1, RBM10, PCMT1, NSUN2, TPR, RAN, CD2BP2, GTF2F1, MAGOH, RBM14, IK, DDX39A, SET, NHLRC2, SMARCC1, H2AZ1, CFDP1, TCOF1, U2AF2, H2BC12, EIF4G2, PKM, TSSC4, PTBP1, BCLAF1, CBX3, SMARCC2, RBM39, MAP2K4, H3-3A, PRDX1, ZNFX1, UBE2M, CBR1, CDYL, SIRT3, ZNF207, CNN2, CALML5, PES1, SNRPA1, H2BC5, PHC3, KHSRP, DDX3X, UPF1, NCDN, SIRT1, CRABP2, UBE2E1, RPS23, MSN, PTMA, HMGN1, EIF3D, ZC3H18, RFC1, PGK1, ENSA, RALYL, DDX46, GATAD2B, HNRNPH1, MDC1, HNRNPK, H2AX, SFPQ, LEMD3, HNRNPD, ZYX, PPM1G, S100A4, HMGN2, TP53, LGALS1, VIM, THRAP3, WDR33, KRT10, EAF1, WIZ, HDAC1, H4C1, DHX9, H2BC13, AHNAK, DDX42, CALR, SUB1, ZNF280C, MBD2, PCBP2, NOC3L, H2AJ, SSB, DHRS7, ARID3B, HDAC2, RPA1, CDV3, HLTF, GATAD2A, ARID1A, CALD1, MYH13, DDX17, PFN1, H2BC21, TPM4, SARNP, NUDT5, SMC3, FABP5, HSDL2, LRPPRC

Column: 13062_2026_1004_MOESM6_ESM.xlsx-Sheet1-macker
Genes (1970): ENPP1, MYH14, PGR, LPIN3, CLCN3, PILRB, LRRC53, MLPH, IP6K3, COLQ, POLR2F, LDB3, HACL1, ASH2L, ASAH1, NEDD4, MRC2, CTNNAL1, SLC2A12, NPHP1, NEDD4L, EYS, FYB2, GRAMD1B, MME, TET3, SYNPO, PCDHGA6, KLHL25, HOGA1, TENM2, LIMD1, DHCR24, SLC16A1, SLC25A33, ASB13, MT1M, OSBP2, GFPT2, CD38, VIM, LRRC58, NALCN, DAB2, SLC41A1, MACROD2, PTPN3, SLC22A23, NFKBIA, GALNT17, CCDC40, CMYA5, GALNT16, CASZ1, TNXB, KANK3, DSP, PAG1, LMLN, EGFLAM, LDB2, SSB, CDADC1, FLNB, IDH1, TMC8, SCP2, EDEM2, RORA, KCNMB4, TNIK, MBTPS2, RILPL1, DNAH11, ZNF737, MAP2, MANBA, EPB41L5, LIPE, NRXN3, NCEH1, MAPKAPK3, SKI, ASB18, PTDSS1, PRKCQ, TSPYL2, ALPK2, TMCO4, GREB1, LRIG1, ZNF423, BRIP1, ATP10D, SHC1, APOLD1, PPP1R9A, KCNS3, CARMIL1, TMTC1, LRP6, ANO3, TRIM66, FBN1, PKD1L1, CSPG4, USP53, ARHGEF9, SNAP47, CAMK2B, GSDMB, ACLY, TCP11L2, RAP1GAP2, MYEF2, IRS2, JARID2, CCNJL, ART3, KLHL36, CNOT12, NPAS2, SEMA4D, ECHDC3, GADD45G, PLXNA2, COL10A1, DDR2, RAD51B, MPZL1, PARM1, NCAPG, RBM24, KIF11, KLF8, GRIP2, JADE1, STX11, GPR180, MEIS1, CDKN1C, ASB15, BPHL, FBXO40, KANTR, HSDL2, ABHD5, RAB3IP, MAP3K1, NABP1, TP53I13, CSDC2, SMAD3, SNX29, ZNF552, SCPEP1, COX14, RALGAPA2, LMOD1, EGR1, PPP1R15B, ME1, PPP2R5C, CRYBG1, SDC2, CSAD, GPT2, NLRC5, ELOVL5, ABHD2, ATP8B4, EXTL3, GPAM, COL19A1, MCL1, ST7, ZNRF1, CEP85, HEY2, ALCAM, USP2, NOP58, PMP22, ZNF682, SNCA, HLCS, TRERF1, IQSEC1, DHRS3, TNFRSF21, EEF1A2, SFXN4, VSTM4, PDGFD, NOS1AP, UST, FREM1, CHL1, PITPNM2, NDFIP2, NKAIN3, SRGN, MTHFS, SELENOP, CAB39, MYO18B, GCNT2, FRMPD4, GARNL3, TNNT2, HNRNPH1, VSIG4, RHBDF2, NAA50, IGSF9B, ZFHX3, SKAP1, SPHKAP, TMPRSS5, SLC9A1, CAMK4, MMUT, ATRNL1, ADAM23, MTUS2, LPIN1, CNTNAP3, NR6A1, CCNL2, CYTH3, PPP1R3A, TMPO, KYNU, ITPK1, POR, LTBP2, KATNAL2, IGFBP4, CEP128, NCALD, PTPN2, NGF, ASB10, CYB5A, GUCY1B1, IRF8, SLC25A45, BTD, DDIT4, HIP1, ZFHX4, BAZ1A, TMEM38A, UGGT2, IDH2, MACROH2A2, ERV3-1, PARP4, KLRG1, MMAB, MYOZ2, GGCT, APPBP2, ALOX5, NET1, GJC1, MRPL32, MLYCD, PM20D2, MTARC1, ARHGAP24, ZNF75D, SHTN1, ACSS1, SIGLEC1, SIRPB2, MSH3, GPATCH11, BAG4, CMTM7, OPTN, TNNT1, UBE2QL1, EBF3, BICC1, ADAMTS15, TTYH3, DCN, HRC, GOT2, ITGAL, ANKRD16, PACRG, ZC3HC1, KIF1C, ASS1, RPL3L, ALDH1A1, ADGRL4, PFKFB1, NUDT4, LEP, FABP4, STOX1, PDCD4, ASPM, RELN, LIN9, SESN2, LAMC1, MPRIP, OGDH, FHIP1B, GLIS1, TNFRSF1B, CAVIN4, MAOB, SCN5A, RRM2, KLF9, VKORC1L1, HSPB3, SLC66A2, SPTLC2, BCL6, CDK17, DGKI, ERG, GRB2, GABRE, RUNX3, DEK, SLC44A5, ASPH, ANO2, GRB10, FRYL, GEMIN5, ZFYVE28, GNA13, LMOD3, FN3K, IQCJ-SCHIP1, PNPLA3, SLIT3, LONRF2, NEK10, A2M, PABPN1, SH2D3C, ADGRE5, SEC24D, JPH1, COQ8A, CDO1, DIAPH3, MYO10, HILPDA, KCNK1, SGPL1, XXYLT1, LYN, HS6ST3, HSPA12A, CYTH4, TACC2, TGFBI, KCNQ1, CPE, ITGA4, B3GALNT2, GPM6B, TSEN2, ERBB3, MMP19, STARD9, CTTNBP2, DPY19L2, TMOD2, LGALS12, KIF4A, ATP10A, CABLES1, RNF152, F13A1, EPHX1, ARHGEF1, SEMA3A, ZBTB46, ADPRHL1, ECSIT, BANK1, CLGN, SMCHD1, ZNF710, FAR2, SLC1A3, KIFBP, PYHIN1, CNTN4, PRKAR2A, IKZF3, MOSPD2, ELK3, DMAC2L, AKAP6, NAV3, PRC1, UBASH3B, MACROD1, SLC12A2, NRG2, HDHD3, KLHL23, GABRB1, CFL2, NUP188, TTC38, FXN, FMNL2, IL10RA, DCUN1D2, TKT, ME2, MPV17, ADAMTS2, DLG5, PDE8B, SERPINE1, MRC1, SLC22A5, DOP1B, CBR3, MAPT, MPHOSPH9, GARRE1, RDH10, DNMT1, WASF3, HSF2, SLC2A9, TUT7, JUP, ODF2, C10orf71, LDAF1, SLC16A12, SAMD12, MB21D2, PODXL, CNTFR, PCDHGA10, SYCP3, OBSCN, LVRN, NOVA1, FGF7, RNF122, PLPP1, NHERF2, CDK5RAP2, INPP4A, CCDC85A, NOTCH3, TIPARP, SNTG2, PRICKLE1, POPDC2, MPHOSPH6, HACD1, TRPM2, PRUNE2, PPM1K, MYO18A, ABCA5, PTGIS, PRDX6, ITGA3, COL8A1, ANK2, SPATA9, TET1, NTN1, SRL, PRSS48, DUSP6, ITGB8, FAM114A1, ACVR1B, ARHGAP6, NEBL, NR2F2, CLEC2D, CHST3, MASP1, PLAGL1, C5, TMEM232, XAF1, METTL2B, EMCN, C7, KIF20B, RNF130, ALDH2, DOCK6, PLAAT5, ENPEP, FITM2, KIRREL3, MLXIP, ROR1, FAM227B, SLC14A2, SPEG, COL27A1, ABCA10, ACO1, GPC5, OXNAD1, CBL, KAT2B, SPECC1, SDK1, NSD2, PIGB, ACOT11, SYTL3, GRINA, EPAS1, FAT1, SKAP2, CHPT1, JAK2, PYGB, OTUD7B, IRAK1BP1, HECW2, HAND2, DOCK7, GPAT3, FYCO1, SEMA3C, CYRIA, SPARC, PISD, NCAPG2, NDRG3, CSF2RA, GYS1, PANK1, FLNC, DHRS12, CD247, CAP2, PGM1, DAPK2, EIF4E3, MFGE8, AGL, KCTD1, RIF1, SH3GL2, DGAT1, PDXK, KCNMA1, CIT, EPB41L3, TCF4, SNX2, CTNS, RAB20, CDIN1, PCDHGA5, PTPRB, FGF14, CENPE, ANKLE2, EPB41L4B, GPX4, SLC20A1, AGPAT2, RAPGEF4, PFKFB2, IL17RC, SRGAP2, SMC4, DYSF, SMARCD1, ADCY4, ARSD, AIFM1, FAM53B, PRSS23, NAA40, TSGA10, ZFP36L1, NDUFA5, TGDS, IRX3, DGAT2, MAP2K6, RBPMS2, USF3, TPM2, ANKRD1, CARS1, SCN9A, AZI2, PCNX2, CADM2, DOCK3, ERRFI1, HSPB8, PIK3C2B, FAM107A, KIRREL1, CD74, C1QTNF1, ALS2CL, CCM2, TSPAN11, MAPRE2, MKNK2, ABLIM3, JAG1, BTG1, RAMP3, DYNC1I1, OXCT1, STAT5B, TBC1D9B, DIP2C, ST8SIA6, KCND3, ZCWPW2, SIDT2, ANLN, TBXAS1, TRIM73, SPRY4, TECRL, NHSL1, NAP1L4, IGFBP7, TRMT44, FZD4, BZW2, BHMT2, ESYT1, HMOX2, NCAPD2, RFTN1, MAPK4, PKP2, MEF2C, RALGPS2, EYA4, PFKP, PCBP3, ADAT2, STRBP, WNK2, ALDH6A1, CD59, SLC2A11, SMOC1, PLEKHA7, ALPK3, KLF15, ASB2, CACNA2D3, CCAR1, FOS, COL4A5, PEX11A, ZNF608, PDE5A, SGCG, SPARCL1, LNPK, DIPK1A, SLC16A7, SPOCK1, A4GALT, CYP4B1, CAV1, ACSM3, CPNE3, USP4, CD163, MFN2, HACD2, CACNB2, RALGPS1, ITGA11, AKR1C1, SGSM1, SYNDIG1, GOT1, LTBP4, PARD3, CTTNBP2NL, COL4A6, UQCC2, MTARC2, LRP2BP, CDC42EP3, TAF5L, AZGP1, LTV1, TOGARAM2, PCLO, SLC35D4, ITPR1, FGF13, TSHZ3, MGLL, FLNA, DAPK1, BPNT2, ARHGEF17, CREB3L2, BTNL9, EEPD1, APMAP, SUN2, RNF207, USPL1, RAI14, MYLIP, CSF1R, ANKRD2, LURAP1L, EIF1B, SLC38A6, RAVER2, EPB41L4A, KNTC1, TBC1D22A, ANGPT1, CHP1, PER2, NUAK1, CCSER1, PDZRN3, USP39, IDI1, SLC7A8, LHFPL6, MTFR1, NRAP, COL4A1, RARB, FANCI, ENG, SLC29A1, NRXN1, SPRY1, PPARA, THBS4, TRIM52, RNF149, SEC14L1, SPON2, KCTD3, NFATC2, CHRM2, F8, AKR1C2, KIF15, MYPN, EYA2, COL4A2, FGF9, SH3RF1, TRMT9B, TMOD1, HEBP2, WDR43, TMEM176B, IVD, HADHB, RAPH1, THSD7B, USP13, REDIC1, TBCD, ALG9, DTWD2, TRIM63, SCRN3, STOX2, CYP2J2, MOCOS, ALDH3A2, LAPTM4B, BSG, NBPF11, ARAP3, DTNB, TNS3, SYK, SLC16A10, APLP2, GTF2H3, ALDH9A1, FHIP1A, MYO5A, H2AC6, BMPR1B, GOLGA8A, PTGR1, GAB2, COQ10A, ENO3, ADGRF5, MGAT1, MPP7, MERTK, CSRP3, ZBTB43, DYNC2H1, IGSF11, CORO2B, INSIG1, PLEKHG3, MAPKAPK2, SNX6, TSPAN12, TXNL4B, ESRRG, CDC14B, SLC27A1, LENG8, GABRA4, RAP1GDS1, AOX1, ZNF831, AACS, ANXA6, PLEKHH1, NOX4, SLC25A25, PECAM1, TIMP2, SLC9C1, RBFOX1, STIM2, G0S2, CST3, TSC22D3, TLN2, PDGFC, PPP1R1C, CTIF, SRGAP1, NTRK2, KBTBD12, KIF21A, LSAMP, POLA1, ERBB4, PRKCD, KAZN, WARS1, RNF150, CADPS, HSD17B4, PLEKHH2, DCBLD1, LMCD1, EVA1C, KLHL5, CLSTN2, AMMECR1, UNC45B, SCRN2, PPP1R16A, CRYM, CKM, NOSTRIN, RASGRP3, KLF2, ADCY3, MEOX2, PIEZO1, PPA1, GCOM1, METAP1D, SLC9A9, TMEM181, TRIM4, GRAMD4, SCML4, ZNF117, SYN2, NFKBIZ, TRPV1, GTSE1, CTDSPL, MARCHF11, RIMS1, ARHGEF7, ATG7, CIITA, MS4A4E, PPARGC1A, BNIP3L, PAIP2B, ACTN2, ATP9A, DHDDS, GSAP, SLC4A4, CYFIP1, EVL, TACC1, GRAMD2B, ACOX1, KCNJ2, NUSAP1, DHTKD1, ALDH4A1, CIDEA, GRB14, HLA-B, CISD1, PEX7, CACHD1, CNN3, ARHGEF10L, FAM111A, GPI, STRIP2, ARL17B, E2F6, CCDC69, USP28, TOP2A, IQGAP3, PEMT, SWAP70, PER3, KCTD8, NCKAP5, ATP6V0A1, XIRP1, ACVR1C, APBB2, ANGPTL4, MT1X, CD163L1, FASN, PHYHD1, DNAH1, DCTN4, TMEM65, KIF14, SYNE3, PLEKHG1, SRGAP3, NFE2L3, RPS6KA2, VSIG10, TC2N, SORCS1, SUB1, DHX57, KGD4, FAM151A, LMO4, ARHGAP20, NIPSNAP2, MPP3, TRMU, FTH1, POLI, PGAP1, SLC35F1, MAP1B, CLIC4, CKAP5, NDUFAF5, XIRP2, GGCX, PECR, LONRF1, C5AR1, MAP4K5, APOL2, MYOM2, FAM13A, ACTA2, BCL11B, FANCA, XPO1, HLA-E, SYBU, ZEB2, SLC25A27, EPM2AIP1, ZFAT, PPP1R3C, THEM4, PPM1B, GINS3, GPD1L, VWC2, TEF, CSRNP1, TMEM178B, TWIST2, FGD5, SAMTOR, PPARGC1B, TSPAN14, ACADL, PLPP7, SMIM3, PGP, RBPJ, FASTKD1, KCNB1, UBE2D1, LIMS2, PRKAG2, BDH1, CDC42EP4, PIP4K2A, ADAMTS7, MCCC2, YWHAG, SREBF1, PIK3C2A, FMO2, TCEA3, GUCY1A2, BTG2, YEATS2, SOX6, MLX, KLHL7, CASK, STARD7, USH2A, CLIP2, TBX20, ERCC8, HPCAL1, LBH, ATAD5, DAPK3, FAH, OSBPL3, ZNF540, COL4A4, UPP2, EXOSC7, EYA1, PHKA2, MTSS1, INSC, EPHA7, TBX5, ADIRF, ADPGK, COQ9, MYLK, USP33, GLIS3, ABCC6, FRMD4B, DIPK2B, GKAP1, KCNAB2, TTLL7, PKDCC, TCF7L1, TANGO2, ARCN1, IL1R1, FAM47E, RGL1, SULF1, WDR3, EML4, ACO2, CDH6, RHOU, BCL11A, AP1B1, PLCG2, PPP1R13L, MYO16, NOAZFP, ECHDC2, NRP2, COL28A1, CENPF, MRS2, TMEM192, RBM25, MED26, CARD11, USP24, KYAT3, MRPL15, FAM76A, SULT1A1, PLA2G6, PRKCA, JPH2, TPK1, MYO1D, MDH1, PRXL2A, CDH5, ITPRIP, MVB12B, POSTN, PPP1R13B, LMO3, DCP1B, TRARG1, PVR, GTF2IRD1, MS4A6A, PKP4, ARHGAP25, SYPL2, MACROH2A1, FGD3, RBM28, ST6GALNAC5, ZBTB44, SLC25A18, FOXN2, DNAJA4, TNFRSF1A, MYL3, TTC7A, SELENBP1, CAV2, SAMSN1, MEGF9, ANKRD36C, SLC7A10, RIDA, CCDC18, GFRA1, USP36, KCNT2, PTPRD, CDYL2, ZNF827, HCK, BCAR3, RBMS2, SLC22A4, KCNH2, GATA4, NIT2, ADGRA3, EIF4EBP1, MYO1B, PDE7B, ATOSA, CYP7B1, CAT, NOL3, TOM1L2, SHMT1, ADH1B, SCYL3, MBOAT2, PPP1R3B, CES1, TRHDE, NAMPT, SNRPN, PCK1, PELI2, DENND5B, ATP1B1, NBEAL1, MROH8, L2HGDH, IL4R, TTC12, TRABD2B, FCHO2, PHACTR1, ABTB2, CCDC107, TMEM144, TPO, RNF217, C1orf198, TMEM38B, ECM2, SPTBN4, MFSD1, APOL6, SMYD1, AFAP1L1, ARHGAP29, COL4A3, PLTP, NOTCH4, MTHFD1, ABCA1, SEPTIN9, LDLR, SNX13, IRAG1, EPHA4, GDAP1L1, IDH3A, TNNI3K, LRRC4C, CPNE4, CCDC88C, UQCRC1, APCDD1, BCO2, STK39, RBL2, TGM2, SNX8, C19orf18, AFG3L2, REL, ILRUN, SLC25A53, ABLIM2, SH3RF3, KANK4, FAM219B, MFAP5, FAM199X, GALNT2, KIAA1217, HK2, KRABD2, LNX1, SEPTIN7, COL15A1, SH2B3, RASGRF2, PLCXD3, TFE3, MYL9, BUB1B, NR1H3, HDHD5, DTNA, GTF2E2, MTERF2, DKK3, ROCK2, FMN1, RIN3, PIP5K1B, GLDN, MTHFR, ZBED3, SAA1, JHY, SH3BP5, STX12, FRMD3, RDH13, AKR1C3, ABCA6, SEMA6D, NR4A3, RNF145, COL5A2, GPR155, IVNS1ABP, PRR5, RGS6, SMIM8, ERN1, TCF7L2, TMEM182, EFNA5, THEMIS2, TMEM135, PROX1, DNAJC25, FCGR2A, FGF2, UGT2B4, ELMOD3, GDPD5, CDHR3, TMT1A, PXYLP1, MRPS23, PPP1R14C, PYGL, STYXL2, MAST2, MLF1, GGT7, RIPOR3, PELI1, C8orf34, KCNMB2, RRAS2, DGKG, TAFA2, CPNE8, LRSAM1, HNMT, HMGCS1, FBN2, GALNT10, FBLN1, TRAK2, KIAA1671, SESTD1, CFAP61, CXADR, ASB8, DNM1, SUGP2, GRIK2, FLT1, STIM1, DDX42, GRAP2, PRMT7, IL1RAPL2, WDR41, AASS, ABR, SLC11A1, LDLRAD4, RNF144B, RASGEF1C, CES2, MMD, CARD8, PLN, MMP28, TMSB10, SLC24A3, SYDE2, MSANTD2, PLAG1, CCDC80, GNAI1, TUBE1, SLFN12L, ANGPTL1, AKAP7, PSAP, ZNF133, GNA14, NASP, MYH7B, RBKS, PPP2R1B, ADIPOQ, WASHC4, TF, SIPA1L3, KCNN2, SLCO1C1, SNTA1, MSR1, SCD, SLC27A6, SLC5A1, GALNT18, CEP170, PRDM16, TRPM4, KCNH8, TPD52L1, NWD2, CCDC92, OARD1, MS4A4A, ACAP1, TPM4, S100A6, CADPS2, EPB41L1, TSPAN3, PAAF1, GSTM2, CTCF, SEMA6A, BCAT1, GAREM1, HIVEP3, STK35, MCCC1, HMGN3, ELL, DGLUCY, ECHDC1, PPP2R3B, MLXIPL, SRPX, PREX2, IFNAR2, RTN3, CRLS1, ILF3, ABHD6, BCAP31, EEF2K, SNRK, RBM20, PLEKHG6, SNED1, GOLGA8B, FABP3, PLSCR1, NAALADL2, CD2AP, MYO1E, BCKDHB, ALG14, MREG, EZH2, PDE4DIP, IKZF1, ZBTB7C, SH3BGRL, HPSE2, SLCO2B1, MECR, RASA2, FAM20A, MS4A7, PLIN4, KIF18B, ARMCX4, RIC3, PHKG1, PPP2R3A, SLC2A3, GRXCR2, YES1, GADD45B, DMPK, SH3BGR, RNF157, NIBAN1, ESRRB, NNT, NEXN, SHROOM4, PGD, UBE2O, ZNF217, CS, VLDLR, LMO7, PTH1R, ELN, MED6, VIPR2, SLC12A7, SLC22A3, RAPGEF1, AGFG1, PDP1, TESC, PLEKHM3, PTPRM, GREB1L, FLACC1, PGCKA1, SULF2, LRRTM4, LANCL2, OBSL1, RCAN2, PTP4A3, ASTN2, SNX21, CCNB1IP1, TRIM55, ITGAX, CPT1B, ARHGAP18, STAT5A, C14orf180, PATJ, ATP8A1, SEPTIN6, TOX, RETSAT, ARRB1, PLIN1, CIDEC, C1R, DENND2C, EMILIN2, B3GLCT, CYYR1, MAP3K8, KLB, CCDC14, STAT4, RCL1, ST3GAL6, PCSK6, DLC1, CCDC125, CHCHD10, C3orf52, ADGRG2, ATM, AMY2B, NADK, FGD2, CATSPERT, MECOM, POLQ, CPED1, TXLNG, HP1BP3, NOC3L, GYG2, ADAMTS1, MALRD1, WDR4, MOCS1, ABCC5, BRCA2, PC, ANKRD30A, HEPACAM, LRRC39, STS, MORC2, PCDHGA8, MKI67, PKIA, TOM1L1, EFEMP1, ROBO1, INPP5F, SYNM, CYP39A1, FBXO17, NPL, MYCBP2, PLCB4, UBAC1, CDH23, CYTIP, REV3L, DBT, GATA6, LRRC49, B3GALNT1, MITF, PPP2R2B, ASB11, CDK18, NPAS3, FCGRT, PDZD2, CAB39L, ANO5, IHO1, EDNRA, PTGR2, HSPG2, AFDN, VOPP1, SRPX2, SLC19A2, DNAJC24, GRIP1, HOMER2, TLR2, MYH6, P2RY8, SPI1, NCKIPSD, RNFT1, LRRIQ3, DOCK5, SIAE, XKR4, AXL, SMAD6, MARCHF1, ITK, BCAR1, CORIN, SHANK3, NMNAT3, GTF2H2, RESF1, ARRB2, C2CD2, SLC4A7, ITGB4, IL1RAP, STK33, TEK, MET, SMARCD2, SYT2, ITPR2, ADAP2, ESRRA, GFOD1, SMAD7, NHLRC3, PER1, ANKRD36, MROH7, PRKAA2, EPHB1, INPP4B, MYLK3, NINL, TTC39C, NLGN1, RGS3, SHROOM3, AIG1, PEBP4, CHSY3, ANGPTL2, BMP1, LRMDA, STRADB, PANK3, TIMP4, RGN, MKNK1, TBC1D14, FAM171A1, ASXL3, PERM1, ERI2, ST6GALNAC3, PKNOX2, DIAPH1, TBX15, NUCKS1, GPD1, CNST, DGKB, PCDH7, CFH, LCLAT1, ECT2L, IKBKB, CCND2, RNF180, GRK4, ABCA9, NRIP1, ITGA6, GUCY1A1, CASP8, TNS2, ZDHHC3, TRIM54, TMEM268, EGFL7, ABI3BP, SYNRG, MRPS25, SLC39A14, SUSD6, ERMAP, CDCA7L, TYRO3, PRIMA1, SLC25A42, FBXO32, TRDN, FAM89A, PPTC7, DDX55, ZNF83, RRAD, SLC38A7, POLR2A, CRY2, SPTB, TMEM132C, ZNF717, ZNF664, MYOT, TP63, PDE1A, POPDC1, RRAGD, INTU, CAND2, REEP1, MICAL3, SLC19A3, TRIQK, ADCY5, ADAM32, ACSF2, UBA2, NFATC2IP, KIAA0408, NFASC, ZFAND5, SLC5A6, SDC4, ETF1, SLC44A1, BIN2, AQP7B, EHHADH, CDC14A, LETMD1, KYAT1, RPA2, NID1, ZNF462, NUMA1, PDLIM1, EGF, ADAM19, PTPRF, TMTC2, CKMT2, NCKAP1L, GXYLT2, SDHA, ENTREP1, TYMP, C21orf58, AMOTL1, SKIL, SHISA9, DUSP4, LIAS, PRKAR2B, MCF2L, CCDC141, GMDS, RIPOR2, RNF13, CLDN12, FRMD6, TNIP1, AIFM2, IP6K2, NEO1, AGAP1, FHOD3, BCL9, MPC1, MAPDA, ZC3HAV1, TSPAN15, ID4, CNTLN, CNOT6L, MAMLD1, OSBPL1A, MTCL2, GLYAT, ARHGAP44, AHCTF1, GABARAPL1, SREK1, NDRG4, ITPKB, PTGER3, ARHGAP10, SOBP, CMTM8, TK2, SLC7A2, LNX2, EXTL2, AOC3, PIK3R3, MED9, NFIX, ATP1A3, PACSIN2, B4GALNT3, ECI1, PNPLA2, ETFDH, LMOD2, DDX46, FEM1C, KNL1, STX7, PRIM2, HHATL, ADGRG6, SIPA1L2, MKRN2, C1orf52, FYN, APOO, DNAH14, PFKM, SLC4A3, CASQ2, TMEM116, PXDN, SASH1, TSKU, BMP2K, IL16, ANKRD9, NMT2, SORT1, CEP295, COL21A1, GPR157, TENT4A, NBPF12, PSMA1, SAE1, JRK, CORO6, PTPRZ1, TBX2, SGK2, SLCO5A1, SLC25A36, HEG1, SPAG16, MELK, CDH20, TACC3, STEAP4, ZMAT1, THEMIS, IFT38, FBF1, GAS2, PCSK2, LRRTM3, RHOH, FBLN5, EXOG, TPX2, TXLNB, PAWR, UCKL1, STXBP6, TLCD4, EMB, VIT, GLCCI1, LRRC2, CDKL1, ZC3H3, DHX35, EML1, SIRT5, ID1, THSD4, B2M, LITAF, SMYD2, MOGAT1, EMC10, DCLK1, NDE1, MYBPC3, TMBIM1, RAMP1, STARD13, ICA1, LIN7A, AGMO, RGS5, GMPR, GHR, TMEM67, PDK2, GNG7, TWIST1, CLUH, DNM3, COX10, IFI16, URB2, ZNF519, KLHL31, CDH2, KLHL3, KHDRBS3, CCND3, GASK1B, NXN, STK17A, ARHGAP31, BCL7A, TNFAIP2, VWF, CEP70, PGM3, SIPA1L1, HCLS1, COL6A2, LRRC1, FKBP15, PLIN2, LGI4, HFM1, DSEL, FOSB, PIK3CD, HOMER1, FSD2, NDUFV3, LMNB1, LGMN, ITGB1BP1, RREB1, DYRK3, ABCC9, ACAT1, SEMA3B, MYO6, DOCK9, BAZ1B, CNKSR3, MYOM3, HSPB7, CRIM1, TMEFF2, ATP8B1, MYOM1, LYVE1, VGLL3, SIK2, C19orf12, MYOCD, SAMD3, BMP5, PXN, BNC2, HRH2, FRK, C1S, DPF3, SPSB1, CPNE5, CHST15, ANO1, C1QTNF7, SMPX, TLE3, COL23A1, CEP152, PID1, NMRK2, IL7R

Column: 13062_2026_1004_MOESM8_ESM.xlsx-Fibroblasts_Group_markers-gene
Genes (311): BCAS3, SNX6, UPF2, GNB1, PIK3CA, XPR1, CCDC102B, RABGEF1, XPO1, BACH1, RNF115, ATOSA, PER1, EPS8, SMG1, YEATS2, SRGAP1, DIP2B, FGD4, USP32, AKAP9, KDM2A, SMYD3, CERS6, CALD1, PKD2, CENPP, FNIP2, THOC2, KLHL29, VCL, DPYSL3, TPM4, FAM193A, DGKH, SH3PXD2B, PPP6R2, PPFIA1, CDC42BPB, PNISR, ZBTB16, KIF13A, TANC1, PSME4, KDM4B, BMPR2, ADAM17, RNF149, SLC44A1, BDP1, JARID2, PRKAG2, LUC7L3, ASPH, HNRNPH1, CCDC88A, TENM4, SIPA1L3, SPAG9, SPIRE1, FBXL20, CD99, MAN1A1, STIM1, NAP1L1, SKI, ACACB, PRKCA, SUGP2, SSH1, ANKRD28, UBE4B, EML4, TNS3, ZNF609, IGF1R, CFH, DENND5A, LTBP2, WASF2, PRRX1, NCOA3, ITSN1, SMARCC1, LRRFIP1, CYTH3, GPCPD1, EFEMP1, ADAMTS2, TPM1, TAF1D, OSBPL9, NOX4, COL5A2, DIP2C, IL1R1, ARGLU1, CCAR1, MYO9B, ANKRD11, PDK4, DHRSX, ANKRD1, SSH2, APBB2, THBS1, ABL2, PTPN14, CTIF, DOCK5, YWHAE, ACIN1, SLC38A2, SAT1, TCF25, MRTFA, PACSIN2, KIAA1217, RABEP1, UBR5, LUC7L, ATXN1, DYNC2I1, MYO1D, FOXN3, CPLANE1, ANXA2, BPTF, NFIC, NUP153, PIP5K1A, FNBP1, CELF1, GABPB2, DYNC2H1, CHD2, ANKRD36, ANO6, TNRC18, NLRP1, MAP4K4, MYOF, FOXO3, LDLRAD4, LARS1, MACF1, COL1A1, HIF3A, CLIP1, ITGAV, CRYAB, PLCG2, SRRM2, KLF7, LDLRAD3, TNS1, HIPK2, INSR, GATAD2B, UACA, NPAS2, XAF1, GLI3, RNF213, CDH11, SEPTIN11, COL3A1, ABCA1, PLSCR4, FMNL2, LENG8, DENND2B, MARK3, DNM1, ROCK1, USP53, MAML3, EIF4G3, ZNF83, SREK1, PPP1CB, CCNL2, UBE2K, LATS2, EIF3A, TXNRD1, CARMIL1, SERPINE1, ITCH, CDK17, AHCTF1, SRSF11, UBAP2, ARL15, ATP10D, SPATS2, SPARC, MDM4, NFKBIZ, LAMB1, RBPMS, BICD1, ELF1, ARIH2, RPS6KA2, EMP1, CLIC4, HP1BP3, MYH9, NUMB, ZFC3H1, RBM39, DDX46, TRIO, RBM6, NEXN, PPM1B, EHMT1, LMNA, FKBP5, HDLBP, FOXP1, PLCXD3, PARP4, PRRC2C, PNN, SH3D19, ZFHX3, AP2A2, ACSL1, KALRN, KIF1B, SAMHD1, CTTN, ARHGAP26, CCND3, INPP4A, ASAP1, RFTN2, GRB10, PDGFRA, SPG7, ARHGAP10, CUX1, HIF1A, DCBLD2, HSP90AA1, ZMYND8, RBM25, NAV2, UBE2G2, LHFPL2, RBM5, ADK, THBS2, RAB8B, ANKRD36C, UBR4, SLC9A9, ELL2, PDS5A, SNRNP70, GOLGA3, COL1A2, ABCC1, RNF130, NNMT, MAP1B, ZSWIM6, PRKD1, PIK3R1, CNTLN, TFDP2, LMO7, HMGB1, SLC20A1, CFDP1, ARID5B, SF3B1, PEAK1, KLC1, FN1, ENAH, PLXDC2, FCHO2, RUNX1, BNIP3L, RAD51B, SLC39A11, VMP1, ATP10A, POSTN, SNX29, MFAP5, IRAK3, RASAL2, STK38, TANC2, NEMF, OGA, LIMS1, GPC6, ROR2, COL6A3, DNM2, MED13L, PTPN13, DDAH1, FBXO42, RBPJ, SRPX2

Column: 13062_2026_1004_MOESM8_ESM.xlsx-LRGs_Fibroblasts_Group_markers-gene
Genes (16): RBM25, HMGB1, THOC2, ACIN1, TPM4, CALD1, SF3B1, SMARCC1, CFDP1, DDX46, PPP1CB, GATAD2B, RBM39, HNRNPH1, ARGLU1, SRRM2

Column: 13062_2026_1004_MOESM9_ESM.xlsx-cc_sub_CALD1Group_DEGs-Gene
Genes (261): NLGN1, NAMPT, NPAS3, NBEA, SLC2A13, APBB2, AFF3, FIGN, IL1R1, UMAD1, PDGFD, NFKBIZ, RFTN1, RPLP1, COL3A1, SOX6, PLCG2, SPATA6, COL6A2, ABL2, COL6A1, KIAA1217, LRRFIP1, EGFR, RBFOX1, PID1, ABCA1, PPP6R2, PXDNL, ADGRD1, ARGLU1, SLC38A2, SOX5, UBR5, MYO9B, MT-CO3, LIMCH1, SERPINE1, ARB2A, CCAR1, UTY, TNRC18, RASSF8, TNIK, FKBP5, UST, TIMP1, CPQ, RNF145, TBX20, COL1A1, AP2A2, RASAL2, MB, VMP1, EMP1, CTSB, ANKRD11, MAGI3, TMTC1, CCDC102B, VCAN, CDK17, MAP3K20, ZNF609, ROR2, SRRM2, LPAR1, DYNC2I1, CDH19, CRISPLD2, SAMHD1, AKAP6, DCLK1, RBM6, CCND3, LDB2, CCNL2, ASB3, ECHDC2, SQSTM1, ZNF521, GNB1, RNF19A, HIF1A, PLCB1, SAT1, SYNPO2, MARCHF3, ANKS1B, TGFBR3, HNRNPH1, THBS2, ANK2, CCSER1, ENOX2, ACSM3, EHBP1, MAMDC2, LUC7L3, TNS3, CNOT4, NR3C2, MAP4K4, TNRC6C, ADGRB3, SEPTIN11, PRRC2C, GSE1, FILIP1L, QTMAN, GSN, COMMD10, MAGI1, DCAF10, TPM4, TPM1, COL12A1, ADAMTSL3, THRB, ITSN1, FHL1, NFIC, UACA, PTGIS, HIPK2, MYH9, SREK1, CHD2, LHFPL6, SH3PXD2B, CDIN1, COL18A1, ITM2B, NEXN, TPST1, MRTFA, AFAP1, CCDC91, LDLRAD3, BCL2, DYNC1H1, ADGRL3, FN1, SLC9A9, TNFRSF19, NOVA1, TIMP3, RERG, RNF213, MGST1, THBS1, NRP1, SPARCL1, ANTXR2, EPB41L4A, KANSL1L, SNED1, VCL, PDE5A, COL4A3, PCOLCE2, COL5A1, ROBO1, RBM25, TRPC1, CREB5, PIK3R1, PHF20, MAN1A1, SESTD1, COL8A1, TTC3, TANK, SLC16A7, ZSWIM6, ABCA10, RHOJ, LAMB1, MACF1, RRBP1, CMSS1, TMTC2, NEGR1, SF3B1, ZNF385D, ATXN1, CCNH, MID1, ABCA8, POSTN, MT-CO1, CRADD, SRSF11, GHR, AKAP9, PDGFRA, WDPCP, MT-ATP6, ANKRD44, CBR4, CPED1, ATRX, LAMC1, GPHN, CRYAB, COL6A3, NCOR2, BACH2, CFH, SCN7A, UNC5C, NOX4, PPP2R3A, TCF25, PDE3B, PITPNC1, SPRED2, ABTB2, ADAMTS2, SSH1, MGP, COL1A2, FAM110B, COL5A2, RBM5, KALRN, GPC6, RB1, MT-CO2, MLIP, SNTB1, STARD9, TNXB, LUC7L, CDH11, PLCXD3, LAMA4, SDK1, NAALADL2, CFD, RUNX1, SDC2, GAB2, TECRL, MAGI2, COL24A1, ACSS3, SOBP, C1orf21, FGF14, MIB1, ACIN1, AFF4, BMERB1, EIF4G3, MEIS1, LENG8, FOXP2, MYOF, TNNI3K
